Paper: PMC12143632
Source: Rummagene, which extracts columns of genes from supplementary tables. Genes are given as human symbols even where the study used another organism, and not in the table's order.

Column: mmc1.docx-0-Gene_symbol
Genes (59): ARAP1 ARAP2 ARF1 ARF6 ARFGAP1 ARFGAP2 ARFGAP3 ARPC1A ARPC3 ATP6AP1 ATP6V0D1 CAPZA2 CCR5 CDC42 CDC42SE2 CHMP2B CLTC EPN1 FCGRT FGFR4 HRAS HSPA6 ITCH KIF5B PAK1 PARD6B PDCD6IP PIK3C3 PLD1 RAB10 RAB11A RAB20 RAB21 RAB22A RAB34 RAB5A RAB5B RAB5C RAB7A RAB7B RAC1 SH3GLB1 SNX2 SPART SPG21 STAM2 TGFB2 TGFBR1 UBE2D3 UBE2G1 UBE2J1 USP8 VPS26A VPS35 VTA1 WASHC3 WASHC4 WASHC5 WASL
